Source: Rummagene, which extracts columns of genes from supplementary tables. Genes are given as human symbols even where the study used another organism, and not in the table's order.

Genes (6): CD19 CD22 CD33 ERBB2 TNFRSF17 TNFRSF8
Column: etat-05-1002243.nxml-Table_1-Target

Paper: PMC11222717
